Paper: PMC7578868
Source: Rummagene, which extracts columns of genes from supplementary tables. Genes are given as human symbols even where the study used another organism, and not in the table's order.

Column: JCMM-24-11858-s005.xlsx-Sheet1-Unnamed_1
Caption: of 197 genes were identified overlapping the prediction results from the two programs (Table **S3**)  Table S3  Click here for additional data file
Genes (195): ABHD17B AHCYL1 AMMECR1 AP2B1 ARHGEF40 ARID3B ARL6 ASAP3 ASH1L ATP11C ATP6V1A BCORL1 BLMH BMPR1A BRD2 BSN C1orf115 C1orf74 C6orf62 CAMKK2 CBFB CCN2 CDK1 CHD6 CHST10 COL1A1 COL5A2 CPD CREBL2 CREBZF CRELD1 CRLF3 CSNK1G3 CTNND1 DAPK1 DCAKD DIP2B DNMT3A DTNB DVL3 DYRK1B ERBB3 ERCC6 ETV6 FAM117A FAR1 FNDC3B FOSL2 FRS2 GABARAPL1 GCNT1 GFPT2 GID8 GIGYF2 GLI3 GNS GOLM1 GPD2 GRHL2 GRIPAP1 GXYLT1 HDAC7 HECTD1 HK2 IGF2R IGFBP5 ITGA6 ITM2B KAT7 KDM2A KIF3B KLC2 KLF5 KLLN KRAS KRT80 LARP4 LASP1 LIMK1 LMO4 LRP12 LRRC8B MAF MAP1B MAP3K7 MAPK7 MEDAG MIX23 MLLT3 MOGS MSI2 MSL1 MYBL2 MYO6 N4BP2L1 NCOA7 NDFIP1 NECAP1 NFATC1 NFATC2 NFIC NIPSNAP1 NPR3 NRAS NUAK2 OSER1 OTUD4 PAN3 PC PCMT1 PDIA6 PDPR PHF13 PHF6 PHTF2 PLAGL2 PLEKHO2 POGK POLH PRKCE PRPF19 PSME4 PTBP3 PTPN11 PTPN4 PUS10 QDPR QKI RAB11FIP1 RAB7A RASGEF1B RBM24 RBM27 REEP3 RETREG2 RICTOR RMND5A RNF152 RSRC2 SCAF8 SCAMP4 SECISBP2L SERPINE1 SINHCAF SIX4 SLC16A2 SLC25A15 SLC35A4 SLC38A2 SLC39A10 SLC39A11 SMARCD2 SMNDC1 SOBP SRSF11 STAB2 STOX2 STRN3 SUMO3 SVEP1 SVIL TANC2 TAOK2 TAPBP TARDBP TATDN2 TET1 TET2 TGIF2 TIGD5 TM2D2 TMEM121 TMEM135 TNS3 TOB2 TPM3 TRAPPC8 TSC22D3 TTYH3 TXLNB UBE2E1 UBE2E3 URM1 USP42 USP45 VAPB VPS37A WWC3 XPO5 ZC3H15 ZEB1 ZNF148 ZNF236 ZNF275 ZNF570

Column: JCMM-24-11858-s006.xlsx-Sheet2-Supplementary_Table_S4_SNHG1-proteins_interaction_prediction_using_RPISeq
Caption: proteins, and the results indicated that 579 proteins could potentially interact with SNHG1 (Table **S4**)  Table S4  Click here for additional data file
Genes (8): ESRP2 EZH2 FUS PCBP1 PTBP1 QKI SFPQ TIA1

Column: JCMM-24-11858-s003.docx-0-qPCR_primers
Caption: each gene was assessed using the 2−ΔΔCT method. The primers are shown in Table **S1**  Table S1  Click here for additional data file
Genes (23): ASAP3 CDH1 CDKN1A CDKN1C CDKN2B CNR1 CTNND1 DNMT3A FRS2 GAPDH HK2 KLF2 KLF5 KRAS LASP1 MAPK7 MSI2 MYT1 NUAK2 RUNX3 STAB1 WNT1 ZEB1
